Paper: PMC9027839
Source: Rummagene, which extracts columns of genes from supplementary tables. Genes are given as human symbols even where the study used another organism, and not in the table's order.

Column: 13046_2022_2356_MOESM3_ESM.docx-1-Gene
Caption: Life Technologies (https://rnaidesigner.thermofisher.com/rnaiexpress/sort.do) and synthesized by GenePharma. Detailed information is depicted in Supplementary Table **1**  Additional file 3
Genes (5): ARG1 BRMS1 DAPK1 GAPDH IL10
